Paper: PMC10756871
Gene lists read by software from the paper's tables and supplementary files (Rummagene). Names were converted to human gene symbols, whatever the organism studied; row order is not kept.

Column: 11033_2023_8916_MOESM3_ESM.csv--Unnamed_1
Caption: cyclic compound, synaptic signaling, circulatory system process, and regulation of hormone levels (Supplementary Figure **S3**)  Supplementary Material 3: Predicted results for potential target proteins
Genes (94): ABCG2, ADH1A, ADRA2A, AKR1C3, AKT1, ALOX5, AR, BRD4, C5AR1, CA1, CA2, CA4, CA5A, CA7, CACNA1B, CDC25B, CES1, CES2, CHRM1, CHRM2, CNR1, CNR2, CTSB, CTSH, CTSK, CTSL, CYP11B1, CYP11B2, CYP17A1, CYP19A1, DRD2, DRD4, EPHX1, EPHX2, FABP2, FABP5, FFAR1, FKBP1A, GCGR, GLI1, GLI2, GRK2, GRM1, GRM5, HCRTR1, HCRTR2, HMOX1, HSD11B1, HSD17B1, HSD17B2, HSP90AA1, HTR2A, HTR2B, HTR2C, HTR7, IDO1, KCNA5, MAOB, MAPK14, MAPK8, MC4R, MMP13, MPI, MTNR1A, MTNR1B, NQO2, NR1I3, P2RX7, PABPC1, PAOX, PARP1, PDE4B, PDE7A, PDE7B, PPARA, PPARD, PREP, PRMT3, PTGES, PTGS1, PTGS2, S1PR3, SCN10A, SCN2A, SIRT2, SLC6A2, SLC6A3, SLC6A4, SRD5A1, SRD5A2, TACR1, TSPO, TYMS, UTS2R
